Gene lists read by software from the paper's tables and supplementary files (Rummagene). Names were converted to human gene symbols, whatever the organism studied; row order is not kept.

Genes (10): ATP6V0A1, CUX1, IL16, LRATD1, NREP, OSBPL1A, PDPK1, SNAPC3, TRAPPC9, ZNF185
Column: 13148_2021_Article_1209.nxml--Gene
Caption: We found 13 and **2**  Top EWAS hits associated with child longitudinal BMI from ALSPAC data in boys and girls selected at the P = 5.10−7 level2 yearsmiR-21SNAPC3ATP6V0A1DHX15/PPARGC1ALINC00398/ALOX5APFAM238CNATP/NAT2CUX1TRAPPC9OSBPL1AZNF185FAM84APDPK1IL16NREP

Paper: PMC8697471
